Paper: PMC8353258
Source: Rummagene, which extracts columns of genes from supplementary tables. Genes are given as human symbols even where the study used another organism, and not in the table's order.

Column: Table_1.xlsx-Table_S1-Table_S1_H_pylori_infection_related_genes
Caption: (Table 1). H. pylori infection–related genes were obtained from Gene Set Enrichment Analysis (https://www.gsea-msigdb.org/gsea/index.jsp) (**Figure S1**)  Click here for additional data file
Genes (164): AFF4, ARHGAP9, ARID4B, ASH1L, ATXN7, BCLAF1, BDP1, BOD1L1, CASD1, CCL3, CCNL1, CCNL2, CCNT1, CCNT2, CD69, CDK11B, CDR2, CEBPZ, CEP95, CLCN7, CLK4, CNTRL, COG3, CSNK1A1, CTLA4, CTSE, CXCR5, DDX17, DDX3X, DDX5, DENND1C, DHX36, DICER1, DOCK10, DOCK9, DUSP6, EEA1, EML4, ENTPD1, ENTPD4, EPS8L1, ERBIN, EXOC1, EXOSC2, FAM120A, FBXL20, FOSB, FRG1, GBP4, GBP5, GBP6, GEMIN5, GNL2, GPR132, GRAP2, HNRNPH1, HNRNPR, IDE, ING4, ITGB2, ITSN2, IVNS1ABP, JAK1, JCHAIN, KCNN4, KTN1, L3MBTL3, LAX1, LGALS8, LILRB4, MALT1, MAPK8IP3, MARCHF7, MBNL1, MED8, MOB3A, MPHOSPH10, MRPS21, MTA3, MX1, MYB, MYC, MYCBP2, NAMPT, NCLN, NEMP2, NFKB2, NIPBL, NKTR, NLRC5, NR4A1, OGT, PDE2A, PDE4D, PDK1, PHF21A, PIK3C2A, PIN4, PKNOX1, PLCB2, PNISR, PPCDC, PPIL4, PPP3R1, PPP4R3A, PRMT7, PRP4K, PRPF38B, PRRC2C, RANBP6, RASA1, RBM39, RELB, RGS1, RPS6KB1, RUNDC3B, SAMD3, SEMA7A, SENP5, SESN3, SETBP1, SFT2D1, SHOC2, SIRT7, SLC16A5, SLC1A5, SLC20A1, SNAPC4, SRSF10, SRSF2, SRSF6, SRSF7, STAT1, STK39, STX4, TAF4, TBC1D2B, TENT5C, THAP12, TIA1, TMEM62, TMEM87B, TNRC6A, TOMM70, TPR, TRAF1, TRAPPC14, TRIM68, TTC14, TUG1, USP33, VPS36, VWA5A, XAF1, XRN2, ZBTB41, ZC3H14, ZC3H7A, ZC3HAV1, ZFAND2A, ZFC3H1, ZKSCAN3, ZNRF1, ZRSR2

Column: Table_1.xlsx-Table_S1-Unnamed_1
Caption: (Table 1). H. pylori infection–related genes were obtained from Gene Set Enrichment Analysis (https://www.gsea-msigdb.org/gsea/index.jsp) (**Figure S1**)  Click here for additional data file
Genes (180): ACAP1, ACIN1, ADAMTS10, AGTPBP1, AIFM1, ANKRD16, ANLN, ARHGAP19, ARHGAP30, ARHGAP45, ATAD2, ATAD5, BAIAP3, BAZ1A, BCLAF1, BMPR1A, BRCA1, BTK, CASP4, CD99L2, CDC16, CDK16, CDKN2C, CENPH, CENPI, CENPL, CEP95, CHTF18, CIT, CKAP2L, CKAP5, CLCN7, CMPK2, CNIH4, CPSF1, CXCL13, CYP17A1, CYP20A1, DDX46, DEPDC1, DGCR8, DHX30, DNA2, DNM1L, DYNC1LI2, DYNLL2, DZIP1, E2F8, ELMOD2, EME1, ENTPD1, ENTR1, ESCO2, ESPL1, FAM193B, FAM76B, FBXO48, FYCO1, G2E3, G3BP1, GALNT7, GANAB, GBP5, GDI1, GMEB2, GNPTAB, GPSM2, GRAMD1A, GRK5, GTF3C4, GZF1, H1-1, HELLS, HNRNPH1, HNRNPU, IFITM2, IKBKE, IL12RB2, ING1, IRAG2, IVNS1ABP, KIF15, KIF4A, MAGI3, MAN1B1, MAP3K7, MAPK8IP3, MCM4, MDM2, MIS18BP1, MLEC, MLH1, MPHOSPH9, MTMR4, MTO1, NAA35, NCAPD2, NCAPD3, NCAPH, NCLN, NDC1, NELFCD, NOP58, PANK3, PAPOLA, PCGF6, PDE4D, PHF11, PIF1, PIH1D1, PIK3C2A, PLK1, PLOD2, PLXNC1, POLA2, PPM1J, PPOX, PREB, PRKAR2B, PRPF3, PTPN12, PTPN7, PTPN9, RACGAP1, RAD51, RAF1, RASGRP1, RASGRP2, RASGRP3, RBM15, REXO4, RFK, RNF170, RNF4, RPRD1A, RRM2, RTEL1, RTF1, SAMD3, SBF1, SC5D, SEC24C, SEMA4A, SGO1, SGO2, SLC4A2, SMPDL3B, SNRNP70, SOAT2, SRSF6, SRSF7, SSR3, SUPT20H, SUV39H1, TAF1, TAF1D, TEP1, TGDS, THAP3, THY1, TMPRSS13, TNPO2, TOE1, TPR, TRAP1, TRPV2, TUBGCP4, TXLNA, UHRF1, USP15, USP37, USP5, UTP20, WDHD1, WDR62, WDR82, ZBTB41, ZCRB1, ZMYM5, ZMYND11

Column: Table_1.xlsx-Table_S1-Unnamed_2
Caption: (Table 1). H. pylori infection–related genes were obtained from Gene Set Enrichment Analysis (https://www.gsea-msigdb.org/gsea/index.jsp) (**Figure S1**)  Click here for additional data file
Genes (5): CARMIL2, CORIN, FLT1, IFNGR1, STOX1

Column: Table_1.xlsx-Table_S1-Unnamed_3
Caption: (Table 1). H. pylori infection–related genes were obtained from Gene Set Enrichment Analysis (https://www.gsea-msigdb.org/gsea/index.jsp) (**Figure S1**)  Click here for additional data file
Genes (68): ADAM10, ADAM17, ATP6AP1, ATP6V0A1, ATP6V0A2, ATP6V0A4, ATP6V0B, ATP6V0C, ATP6V0D1, ATP6V0D2, ATP6V0E1, ATP6V0E2, ATP6V1A, ATP6V1B1, ATP6V1B2, ATP6V1C1, ATP6V1C2, ATP6V1D, ATP6V1E1, ATP6V1E2, ATP6V1F, ATP6V1G1, ATP6V1G2, ATP6V1G3, ATP6V1H, CASP3, CCL5, CDC42, CHUK, CSK, CXCL1, CXCL8, CXCR1, CXCR2, EGFR, F11R, GIT1, HBEGF, IGSF5, IKBKB, IKBKG, JAM2, JAM3, JUN, LYN, MAP2K4, MAP3K14, MAPK10, MAPK11, MAPK12, MAPK13, MAPK14, MAPK8, MAPK9, MET, NFKB1, NFKBIA, NOD1, PAK1, PLCG1, PLCG2, PTPN11, PTPRZ1, RAC1, RELA, SRC, TCIRG1, TJP1

Column: Table_1.xlsx-Table_S2-Table_S2_Differentially_expressed_h_pylori_infection_related_genes
Caption: (Table 1). H. pylori infection–related genes were obtained from Gene Set Enrichment Analysis (https://www.gsea-msigdb.org/gsea/index.jsp) (**Figure S1**)  Click here for additional data file
Genes (115): ANLN, ARHGAP30, ARHGAP9, ATAD2, ATAD5, ATP6V0D2, ATP6V1D, ATP6V1G2, BMPR1A, BRCA1, BTK, CCL3, CCL5, CD99L2, CENPH, CENPI, CHTF18, CMPK2, CORIN, CTLA4, CXCL1, CXCL13, CXCL8, CXCR2, CXCR5, CYP20A1, DENND1C, DEPDC1, DNA2, DOCK10, DYNC1LI2, DYNLL2, DZIP1, E2F8, EGFR, EME1, EML4, EPS8L1, ESCO2, F11R, FBXL20, FOSB, FYCO1, GALNT7, GBP4, GBP5, GPR132, GRAP2, HELLS, ING4, ITGB2, IVNS1ABP, JAM2, JAM3, JUN, KCNN4, KIF15, KIF4A, LAX1, LILRB4, LYN, MAP3K14, MAPK10, MBNL1, MCM4, MET, MLEC, MOB3A, MYB, MYC, NCAPD3, NCAPH, NCLN, NDC1, NFKBIA, NLRC5, NR4A1, PDE2A, PDE4D, PHF21A, PIF1, PKNOX1, PLCB2, PLCG2, PLK1, PLXNC1, PRKAR2B, PTPN7, RAD51, RASGRP1, RASGRP2, RASGRP3, RGS1, RRM2, SAMD3, SEC24C, SETBP1, SLC16A5, SLC1A5, SMPDL3B, STAT1, STOX1, TCIRG1, TGDS, THY1, TJP1, TMEM62, TMEM87B, TNPO2, UHRF1, WDHD1, WDR62, XAF1, ZMYND11, ZNRF1

Column: Table_1.xlsx-Table_S6-Unnamed_4; Table_1.xlsx-Table_S6-Unnamed_5
Caption: (Table 1). H. pylori infection–related genes were obtained from Gene Set Enrichment Analysis (https://www.gsea-msigdb.org/gsea/index.jsp) (**Figure S1**)  Click here for additional data file
Genes (100): ANLN, ARHGAP30, ARHGAP9, ATAD2, ATAD5, ATP6V1D, BMPR1A, BRCA1, CCL3, CCL5, CD99L2, CENPH, CENPI, CHTF18, CMPK2, CORIN, CXCL1, CXCL8, CYP20A1, DEPDC1, DNA2, DOCK10, DYNC1LI2, DYNLL2, DZIP1, E2F8, EGFR, EME1, EML4, EPS8L1, ESCO2, F11R, FBXL20, FOSB, FYCO1, GALNT7, GBP4, GPR132, HELLS, ING4, IVNS1ABP, JAM2, JAM3, JUN, KCNN4, KIF15, KIF4A, LAX1, LYN, MAP3K14, MAPK10, MBNL1, MCM4, MET, MLEC, MOB3A, MYB, MYC, NCAPD3, NCAPH, NCLN, NDC1, NFKBIA, NLRC5, NR4A1, PDE2A, PDE4D, PHF21A, PIF1, PKNOX1, PLCB2, PLK1, PLXNC1, PRKAR2B, PTPN7, RAD51, RASGRP1, RASGRP3, RGS1, RRM2, SAMD3, SEC24C, SETBP1, SLC1A5, SMPDL3B, STAT1, STOX1, TCIRG1, TGDS, THY1, TJP1, TMEM62, TMEM87B, TNPO2, UHRF1, WDHD1, WDR62, XAF1, ZMYND11, ZNRF1

Column: Table_1.xlsx-Table_S7-Table_S7_STRING_interactions_for_100_h_pylori_infection_related_genes
Caption: (Table 1). H. pylori infection–related genes were obtained from Gene Set Enrichment Analysis (https://www.gsea-msigdb.org/gsea/index.jsp) (**Figure S1**)  Click here for additional data file
Genes (60): ANLN, ARHGAP30, ATAD2, ATAD5, ATP6V1D, BMPR1A, BRCA1, CCL3, CCL5, CD99L2, CENPH, CENPI, CHTF18, CMPK2, CXCL1, CXCL8, DEPDC1, DNA2, DYNC1LI2, DYNLL2, DZIP1, E2F8, EGFR, EME1, EML4, ESCO2, F11R, FBXL20, FOSB, GBP4, GPR132, HELLS, ING4, JAM2, JAM3, JUN, KIF15, KIF4A, LYN, MAP3K14, MAPK10, MBNL1, MCM4, MET, MYB, MYC, NCAPD3, NCAPH, NDC1, NFKBIA, NLRC5, NR4A1, PDE4D, PIF1, PLK1, RAD51, RASGRP1, RRM2, STAT1, UHRF1

Column: Table_1.xlsx-Table_S7-Unnamed_1
Caption: (Table 1). H. pylori infection–related genes were obtained from Gene Set Enrichment Analysis (https://www.gsea-msigdb.org/gsea/index.jsp) (**Figure S1**)  Click here for additional data file
Genes (64): ARHGAP9, ATAD2, BRCA1, CENPI, CHTF18, CMPK2, CXCL1, CXCL8, DEPDC1, DNA2, DYNC1LI2, DYNLL2, E2F8, EGFR, EME1, EML4, ESCO2, F11R, HELLS, ING4, IVNS1ABP, JAM2, JAM3, JUN, KIF15, KIF4A, LYN, MAPK10, MCM4, MET, MLEC, MYB, MYC, NCAPD3, NCAPH, NFKBIA, NR4A1, PDE4D, PHF21A, PIF1, PKNOX1, PLCB2, PLK1, PLXNC1, PRKAR2B, PTPN7, RAD51, RASGRP1, RASGRP3, RGS1, RRM2, SETBP1, SLC1A5, STAT1, TCIRG1, TGDS, THY1, TJP1, UHRF1, WDHD1, WDR62, XAF1, ZMYND11, ZNRF1

Column: Table_1.xlsx-Table_S8-Unnamed_5; Table_1.xlsx-Table_S8-Unnamed_6
Caption: (Table 1). H. pylori infection–related genes were obtained from Gene Set Enrichment Analysis (https://www.gsea-msigdb.org/gsea/index.jsp) (**Figure S1**)  Click here for additional data file
Genes (16): ATP6V1D, CCL5, CXCL1, CXCL8, EGFR, F11R, JAM2, JAM3, JUN, LYN, MAP3K14, MAPK10, MET, NFKBIA, TCIRG1, TJP1

Column: Table_1.xlsx-Table_S9-Table_S9_STRING_interactions_for_the_genes_involved_in_Epithelial_cell_signaling_in_Helicobacter_pylori_infection_lncRNA_regulatory_pattern
Caption: (Table 1). H. pylori infection–related genes were obtained from Gene Set Enrichment Analysis (https://www.gsea-msigdb.org/gsea/index.jsp) (**Figure S1**)  Click here for additional data file
Genes (11): ATP6V1D, CCL5, CXCL1, CXCL8, EGFR, F11R, JAM2, JAM3, JUN, MAP3K14, MAPK10

Column: Table_1.xlsx-Table_S9-Unnamed_1
Caption: (Table 1). H. pylori infection–related genes were obtained from Gene Set Enrichment Analysis (https://www.gsea-msigdb.org/gsea/index.jsp) (**Figure S1**)  Click here for additional data file
Genes (12): CXCL1, CXCL8, EGFR, JAM2, JAM3, JUN, LYN, MAPK10, MET, NFKBIA, TCIRG1, TJP1
